Paper: PMC3733711
Gene lists read by software from the paper's tables and supplementary files (Rummagene). Names were converted to human gene symbols, whatever the organism studied; row order is not kept.

Column: pone.0071101.s003.doc-0-Table_S1_Flow_cytometry_phenotyping
Caption: cells were negative for the following markers: CD117, CD133, CD144, CD271, CD14, CD34, CD45. **Table S1**  Flow cytometry analysis of four different biological samples. (DOC)  Click here for additional data file
Genes (14): ALCAM, ANPEP, CD14, CD34, CD44, CDH5, ITGB1, KIT, MCAM, NGFR, NT5E, PROM1, PTPRC, THY1
